Paper: PMC5477093
Gene lists read by software from the paper's tables and supplementary files (Rummagene). Names were converted to human gene symbols, whatever the organism studied; row order is not kept.

Column: 40425_2017_Article_249.nxml--Genes
Caption: high perivascular density of CD45 positive cells was found (Fig. 3c) with predominance of PD-**1**  Results of NGS analysis from primary tumor of the patientATMaBRCA1BAP1TSC1TP53aMIR4673,NOTCH1aCDH1TP53CDKN2AMSH2PTCH1
Genes (9): ATM BAP1 BRCA1 CDH1 CDKN2A MSH2 PTCH1 TP53 TSC1
